Paper: PMC8134446
Gene lists read by software from the paper's tables and supplementary files (Rummagene). Names were converted to human gene symbols, whatever the organism studied; row order is not kept.

Column: 41598_2021_Article_90170.nxml--Amino_acid_change
Caption: tumors with each sorted population having one or more predicted neoepitope (Fig. 6; Table **1**)  Predicted shared neoepitopesP623SNPLOC4PTGFRM87VMYH2TEX35DAPPHTF2EFCAB3D301NOR8U1CCDC168
Genes (9): DAP, EFCAB3, LRTM3, MYH2, NPLOC4, OR8U1, PHTF2, PTGFR, TEX35
